Paper: PMC7860034
Gene lists read by software from the paper's tables and supplementary files (Rummagene). Names were converted to human gene symbols, whatever the organism studied; row order is not kept.

Column: 12885_2021_7788_MOESM5_ESM.docx-0-Gene
Caption: The demographic and clinicopathological characteristics of 3**1**  Additional file 5
Genes (94): ALB, COL24A1, STK32C, MUC16, RBMXL3, NPAP1, AHNAK, KRAS, BRCA2, LAMA1, CCDC88A, CSMD3, ZNF208, NRAS, KCNT2, ZNF469, XIRP2, MYCBP2, KMT2D, EYS, TP53, MKI67, SKIDA1, RYR3, DNAH5, DNAH17, PBRM1, DCHS1, PRRC2C, PTEN, FRAS1, FBN2, PIK3CA, MAGEC1, EPHA2, ARID1A, LRP1B, MUC2, UNC80, ABCA13, MED12, COL7A1, WDFY4, SPTA1, LRP1, DMD, DLGAP2, NIPBL, SCN1A, ATM, SPEG, RASA1, FSIP2, ZFHX4, TTN, IDH1, PDE4DIP, MYO7A, DOCK2, MUC6, DNAH2, BOD1L1, PLXNA4, KMT2C, STK11, PCLO, BIRC6, PKHD1L1, ANK2, GLI3, BCOR, STAB2, NOTCH4, ELF3, MACF1, APOB, CACNA1E, OBSCN, FMN2, ALMS1, SYNE1, LAMA3, DLC1, NEB, SYNE2, NACAD, RYR1, CTNNA2, CSMD1, HRNR, BAP1, CDC27, VWF, LRP2

Column: 12885_2021_7788_MOESM5_ESM.docx-0-Gene_1
Caption: The demographic and clinicopathological characteristics of 3**1**  Additional file 5
Genes (93): CHD9, NAV3, GREB1, FAT1, RBM10, DNAH8, KRT85, ERBB4, APC, TRPC4, PCNT, ZNF521, ARFGAP2, COL6A6, ADAMTS20, NOTCH2, DAPK1, TNRC18, CNTNAP5, SYCP2, GTF3C1, ANK3, CELA1, DENND2B, TMEM132C, SRCAP, NELL2, IGSF10, MDN1, ZFHX3, CACNA1G, NTF3, MED13, NRXN3, NBEA, MPDZ, MYO18A, NBEAL1, UBR1, DOCK10, SCN8A, MYO15A, LRRD1, SNED1, PLEKHA6, PLEKHG3, FAM47C, SLIT2, OSBPL8, COL22A1, NKD2, GRIK2, DNAH7, PCDH10, KCNQ3, KAT6A, CDH13, WNK1, PLXNB2, MYH14, CACNA1I, PIKFYVE, KIAA1217, WDR81, TENM2, ASH1L, RABL6, FBN3, CCDC141, PCF11, AMPH, PRKG1, TASOR2, TYK2, ZNF534, WDFY3, PRKDC, KCNMA1, CAMTA1, ADAMTS12, CCDC178, KIF19, BRAF, CA6, EPHB1, FREM2, THSD7B, ITPR2, SLC9C1, TMEM132D, RNF213, ATP13A4, NELL1

Column: 12885_2021_7788_MOESM5_ESM.docx-0-Gene_2
Caption: The demographic and clinicopathological characteristics of 3**1**  Additional file 5
Genes (94): USP34, GABRG2, IPO5, SLC9A1, USP29, UBR2, ITPR3, FHOD3, DIDO1, PLA2G4C, NRK, RET, AFF1, AKAP13, TRRAP, KCNH8, CSPG4, HECW2, SLC10A7, ZNF407, PTPRK, DIAPH3, CDH7, MEGF10, ZFP36L2, FNDC3A, EML6, BCAP29, ZNF423, CNTLN, ARHGAP36, RBM27, MORC1, TSBP1, MTUS2, RGS3, NXPH1, FOXP1, ABCC1, CARD11, TLE4, PRG4, SLITRK1, CHL1, BMP4, ROR1, SCN7A, TRIP11, PAPPA2, SLC12A1, NLRP5, DSCAML1, MAP1B, SUPT6H, OVCH1, KIRREL2, RAD21, RBM6, MRC2, TSC2, SPTBN1, PLA2G4E, UNC13C, ZNF839, NID1, CYP3A5, GRIN2A, CACNA1F, DCLK1, ZNF536, UNC5D, HMGCR, SDK2, ARHGEF38, INPPL1, ADAMTS16, CAMSAP1, CNOT1, JMJD4, HDAC4, GIGYF2, MAST4, ZNF609, TSC1, ZNF14, BRWD1, HPSE2, MYH7B, CDHR2, HEPH, WNK4, KMT2A, ANKRD62, PCDHGB1

Column: 12885_2021_7788_MOESM5_ESM.docx-0-Gene_3
Caption: The demographic and clinicopathological characteristics of 3**1**  Additional file 5
Genes (93): HOOK1, CWH43, MLPH, EXTL3, ARGLU1, WWP1, NOD2, VPS41, ANGPT1, PPP2R3A, ZFR, ANO3, AAK1, SAGE1, RBM12, PDE3A, DGKA, MYO5C, ZDHHC17, SLC9A3, CCDC85A, NOS3, NAV1, TTC8, BCHE, PIK3CB, KLHL11, BRD2, LNX1, ZNF544, RIT1, MAP2K1, KIFC3, DSG4, FMN1, TGM1, NLRP3, CC2D1B, STX1A, CSE1L, UBN1, SNX14, DYSF, COL5A1, KATNAL2, SCN4A, GFM1, TNIK, MGA, PLK3, UBE4B, OGDHL, PDCD11, CCDC93, DHX9, GRM5, ZSCAN12, SPTAN1, ROS1, SEMA4C, EPHX1, PJA1, TET3, TRIML2, HEY2, CCBE1, PXDNL, POLR3E, CYBB, PCSK6, TBC1D8, GTF2IRD1, HEG1, SENP2, ALPK3, KCNB2, ZFC3H1, CRHR1, MPRIP, TM9SF3, FRY, SPINK5, DHX30, SPAG4, HCN1, RNF103, VAV3, DOCK7, IRF6, SPPL2C, IP6K2, ABCG2, ATP7B

Column: 12885_2021_Article_7788.nxml--Gene
Caption: (Fig. 3a, Supplementary Fig. 3 and 4). Furthermore, we obtained a gene signature for 1**2**  6- mutation gene risk signature from multivariable Cox regression analysisCDC27AAK1TP53RBM10KRASIPO5
Genes (6): TP53, CDC27, RBM10, AAK1, IPO5, KRAS
